Paper: PMC7606893
Source: Rummagene, which extracts columns of genes from supplementary tables. Genes are given as human symbols even where the study used another organism, and not in the table's order.

Column: jpis-50-313-s003.xls-jpis-50-313-s003-Supplementary_Table_3_Full_list_of_upregulated_genes_in_the_results_for_saliva_samples_from_periodontitis_patients_compared_to_healthy_patients
Caption: 154 DEGs in the periodontitis group (44 upregulated and 110 downregulated DEGs listed in **Supplementary Tables 3**)  Supplementary Table 3Full list of upregulated genes in the results for saliva samples from periodontitis patients compared to healthy patients
Genes (25): ALPP BLZF1 C21orf58 CCDC125 CRCP DDX51 DMC1 DTWD2 HYPK ICA1 LLPH MIGA1 N4BP2 NLRP8 PIP4K2B PLA2G2D PNPT1 SLC25A51 SLC35E1 TMEM267 TNFSF14 VPS41 ZNF223 ZNF738 ZNF786

Column: jpis-50-313-s004.xls-jpis-50-313-s004-Supplementary_Table_4_Full_list_of_downregulated_genes_in_the_results_for_saliva_samples_from_periodontitis_patients_compared_to_healthy_patients
Caption: Applying the same cutoff standard to the results for the saliva sample yielded 15**4**  Supplementary Table 4Full list of downregulated genes in the results for saliva samples from periodontitis patients compared to healthy patients
Genes (82): ACTB ACTG1 ALOX5 ARPC2 ATP6V1E1 B2M BCL3 CAP1 CD74 CDKN1A CEBPB CNFN CRCT1 CRNN CSTB CXCL8 DAZAP2 DHRS9 DUSP1 EEF1A1 FTL GLTP H3-3A HLA-DRA HLA-E IER3 IL1B IL1RN KRT13 KRT6A LCN2 MAL MT1G MXD1 MYL12A MYL6 NCCRP1 NFKBIA NIBAN2 NOP10 OSM PABPC1 PCBP1 PFKFB3 PI3 PLEK POTEF PPL PPP1R15A RAB5IF RAC2 RPL41 RPL6 RPS11 RPS16 RPS19 RPS27 RPS27A RPS29 S100A8 S100A9 SAT1 SLC66A2 SOD2 SPRR1A SPRR2A SPRR2D SPRR2E SPRR2F SPRR2G SPRR3 SQSTM1 SRGN TALDO1 TGM3 TPT1 UBC VMP1 WBP2 WDR1 YWHAZ ZFP36
